Source: Rummagene, which extracts columns of genes from supplementary tables. Genes are given as human symbols even where the study used another organism, and not in the table's order.

Genes (6): UBE2Q2 UBE3C IRAK2 UBE2J1 UBE2A UBE4B
Column: 1471-2164-11-545.nxml--Gene_name
Caption: E2, J1 (UBC6 homolog, yeast) (UBE2J1), ubiquitination factor E4B (UFD2 homolog, yeast) (UBE4B) (Table **5**)  Effects of endotoxin on genes involved in ubiquitination at 4 hpsIRAK2UBE2Q2UBE3CUBE2AUBE2J1UBE4B

Genes (11): IL1B CD83 BTG2 TNFAIP3 CXCL8 JUN NFKBIA CCL4 TRAF3 TNIP2 CH25H
Column: 1471-2164-11-545-S2.XLS-differentially_expressed_genes-Gene_name
Caption: endotoxin stimulus at 1 hour exposure were TNFAIP3 (Tumor Necrosis Factor, alpha-induced protein 3)[GeneBank: XR_0**2**]  Additional file 2All genes list; fold changes (stimulated vs non-stimulated) and q values by time for DE genes  Click here for file

Genes (16): LIPG PROK2 IL1B MYOF TNFAIP3 CH25H DUSP10 CD83 MMP23B NFKBIA CMBL CCL4 BTG2 BLNK PIK3R5 CXCL8
Column: 1471-2164-11-545-S2.XLS-differentially_expressed_genes-Gene_name_1

Genes (1064): PHAX PIK3AP1 FBXO30 PRORP APEH PIK3R5 EIF5B FERMT1 SPOPL PEX1 DYRK1A TAB3 MAP3K5 IFNGR2 CELF2 C2CD4C LARP1B ELOVL1 CDK11A EDC3 PHF3 ABCC6 MMP1 STK10 URI1 TNFSF15 SLCO4A1 MCAT XRN1 AP3B1 SLC15A2 BRAF RAB3GAP2 NHLH1 MTAP URB1 PTPN5 AKIRIN2 IL1R2 FBXO48 PAPOLA LSP1 SNED1 CTNNBIP1 PRMT3 NRG1 LUC7L NAP1L4 CYP4V2 AMY1A NT5E CREB1 ICMT C5AR1 LACC1 PUS1 RMI1 BCOR PLS3 TOGARAM1 CHSY3 MFSD12 SEC23B PSAP ZC3HAV1 PPFIA1 CHD2 PANK3 GIGYF2 IARS1 HAAO CSPP1 LRRTM1 LPAR6 GTF3C1 LRRC7 KDM6A ATF2 FAM107B ARHGAP18 GCH1 MAPK8 STX7 HABP4 NKX3-2 DNER HERC1 EXOSC10 COL5A2 SLC66A3 ARID1B NRBP1 ERCC4 PSME3 ERC1 ARHGEF12 SEC24D SNX17 SLC7A3 SLC35F5 EYA3 LARP1 ECT2 SRSF5 CSNK1D WDR5 CCR9 CD93 ISCU RIMKLB CDK2AP1 ZBTB20 CYP26A1 ANGPTL5 ITCH CXCL8 SEC61A2 MAP3K4 CTNNA1 USP9X C2CD2L TNFAIP8 PPP2R2D LAMC1 NEDD4 ADA CEMIP RAPGEF1 KIF5B DDX47 RAB2A MPPE1 CD274 JUN NUMB TAL1 IVD DHX8 KDM2B XPO5 ABCA8 TACC1 SLIT1 STARD4 ATRX TRIM36 RNPS1 KLF5 KIT SDCCAG8 GPS1 CAMK2G ID2 SUCO PTPN4 TERF1 RBSN GNA13 SLC8A3 NAA60 ZDHHC20 CASKIN1 SBNO2 IQCB1 PROK2 SNRNP200 ID1 GJC2 IL18 NFKBIA GDF2 TUB SACK1D DPP8 RPS15A FKBP15 GNPDA2 IPO5 MAMDC4 RBM5 MSANTD4 INO80 PIK3CG ITGB3 PARP6 RPL10A ATG16L1 CTBS ANKRD1 PWWP2A PHF2 MARCKSL1 SPOP CEP95 FBXW8 LRSAM1 ANAPC2 ZC3H13 DDX20 SLC12A7 ZBTB34 DPYD KIAA1549L DHRS7C KLHL28 NOLC1 GSPT1 GRTP1 TKFC SZRD1 PCF11 CLIP4 NFKBIZ ABCA5 ZZEF1 CAND2 PSME4 RUNX2 DNAJC14 PDIA4 ZFP64 CCDC60 IRAK2 MMP23B NISCH MIS18BP1 LYRM2 IFT20 NEDD4L LAT2 KAT6A OSTM1 AP1AR DEDD SLC24A1 LACTB2 FNBP4 BIRC2 ARFGEF2 PARD3B TRPC1 PTGER2 SEC61B LRRC3B TMEM123 RIOK2 HPS5 SLC12A8 MACF1 BOD1L1 POMP RIOK3 RDX HIVEP1 TAB2 TRAF3 SRPK1 DCAF6 PCYOX1L AKAP8 OXA1L CKAP5 RASA3 CHPT1 IMPA2 PHF7 ATP13A2 UHRF1 TTF1 SLC39A11 TAF5L GALNT2 TNNT3 RBL1 PAPLN FANCC POLR1A RNF4 ABAT IWS1 GSK3B SLC28A2 RELL1 ZMYND8 ARHGAP21 MMRN2 ZC4H2 KMT5B KMT5A TUBG1 EMC1 MCL1 WDFY3 IBTK PCDH1 ADGRF4 ZFP1 MTHFR PRPF19 BAZ1A TMEM70 MYOF CCND1 EPHB1 GOLGA5 DSC2 UAP1 RCC1L ZNF276 PKNOX1 ZBTB21 GALNT6 DOCK9 VCPIP1 TRIP11 DRC3 MAD1L1 RPGRIP1L TTC19 COL1A2 SEL1L ZFR DTX2 ARRDC4 TUBGCP4 XPO7 AP3D1 RNF6 IL36R ERO1B NUP188 MBOAT4 CLOCK USP32 RHOJ KRT19 ETS2 E4F1 DPH6 SCGN GALK2 NKRF CEP152 SCP2 F2RL1 GNAI3 UBR4 PDGFRL SLC38A2 ZNF143 RAB33B PRKAR2B EPB41L1 OGT PLK2 ZBTB41 EIF3A GDPD2 DNAJC3 KLHL12 BTBD1 ANKRD44 DLL1 KSR1 PGAM5 NEBL RNF145 BRD1 COL20A1 FST ITGA3 NNT TLR2 CCDC12 CMBL GRHL3 USP47 AHCYL1 MPHOSPH8 CGNL1 SUPT3H PHOSPHO1 MED27 PLSCR1 OSBPL1A GOT2 POFUT2 EP400 SLC25A39 MYLK3 GRK3 ANKRD46 SLC17A9 CSMD3 CCL17 KANK4 SPATA2L VPS13C SLC29A1 BTG2 PIGQ GABPA ELL AFG2A CALM1 GMPS TAMM41 TTK DDX41 CSMD1 CRY2 ANKRD60 PXYLP1 MIA2 RASSF3 CSRP1 SWT1 HRH3 TMEM63A CTR9 BTAF1 RHOBTB2 RTF1 TMEM245 HLF B4GALT6 STMN1 MTMR3 HCN1 GLCCI1 KLHL27 PUM1 CDK12 SNCA TCFL5 JAM3 CNOT1 PBLD WNK2 ADCYAP1R1 IPO7 IL1B ACAD9 PIK3CD AHSG RASA2 CACNB2 CHKA GATD3 BEST1 PLEKHB1 CNOT9 CASP2 ACTR3 VGLL4 COG5 SERPINE2 ARHGAP1 MYO5A HES1 KIF21A CRY1 NDUFB8 BNIP3 ATP13A3 DCLRE1C DRC5 KNSTRN TENT4B BPI AFG3L2 NFRKB SETDB1 CUL1 FAM168A SF3B3 YTHDC1 TSEN54 RBFOX1 ALPK2 EXT1 CAPZA1 TNFAIP3 ARFGEF1 WDR47 ASCL1 SRP68 CD83 FAT2 TYW1 ZNF644 KBTBD8 WDR4 TGM4 MED13 UNC5D TPP2 CD44 GLE1 SENP8 ZFYVE21 UBE2Q2 USH2A ATRN GLS DMAP1 COQ2 WFS1 ASRGL1 PCSK5 INTS15 DUSP10 ARHGAP5 PDE5A DENND4C TGFB3 FLII BRWD1 TTI1 ATP2A3 CCNG2 FOXK1 GOLGA2 ISG20L2 NLK FBXO40 CA2 QKI DNAJC13 ATCAY UFM1 SLC23A2 PHLPP1 NFIA CCNL1 NCF4 APPL1 USP18 HIVEP2 DNAH9 HDAC3 XPO1 GATB CHST2 PI4KA COPA TMTC1 NSUN2 PLA2G6 TUBD1 TRAFD1 RBM22 ALDH9A1 ATP6V1D RADX GLB1 BCLAF1 PHLDA2 ZSWIM8 MIB1 SLC22A13 PDXDC1 HNRNPH1 NHERF1 MIMS2 DCK ZDHHC12 SLC4A3 P3H1 UBR3 PCMTD1 PCNX1 PGBD3 COMP SLC7A2 SF3A3 DIAPH1 IKZF1 PNN ZNF398 PRPF8 HCRTR2 REV3L NCOR2 THAP9 VIRMA VIPAS39 LTBP1 CAP1 ADORA2B CCDC88C CDH22 NSL1 DGKQ PTPRC MED21 ARHGAP24 LIMA1 LRRC15 CUL4B ELF1 RPL24 MAN2B2 CLASP2 SGF29 UNKL TBC1D24 FKBP6 ELP2 NVL LRRC8C PIGT CCDC13 DCHS1 ATXN2 ZNF513 HSPA9 CDK5RAP1 LARGE1 MAP7D2 MOGAT1 NPM1 HAS2 UBXN4 TOM1 CHTOP HCFC2 EIF2AK2 TOR1A SLC5A5 DSE FBN2 DYNC1I1 NMD3 CADPS HOMER1 SUSD2 MMRN1 SPIRE1 CAPRIN1 TOR4A CBLN4 EXTL3 GIMAP1 GPR155 CCL4 QSER1 INIP TPST2 TERF2 BAZ2B LAS1L NREP TOM1L1 FGD3 C21orf91 AATF ACSL1 PES1 INPPL1 MYLK ZFC3H1 MAP3K3 HOOK1 BRWD3 OSBPL5 UBE2A USP45 XRCC3 SPRED1 TRIM41 KCTD5 TRMT2A ZC3H14 USP7 KIAA1143 MSL2 KYAT1 B2M DDX17 CNTN3 TRIO UCHL5 PIEZO1 ENPP6 FAM120A TMEM167A BTBD7 TAF2 SLC27A1 SHQ1 SLC5A12 RBFA PPP2R2A CDC42BPB HDAC1 ASH1L RSBN1 STAU1 CLXN NONO UBXN7 NOL8 HEATR1 MYCN NOL10 FBXL2 MFHAS1 DUSP4 CEP112 SYNGR3 EXOC2 ATXN3 RARB FAM76B CARHSP1 DOCK7 CAMSAP2 YEATS4 NGLY1 WWP1 REPS2 COG3 TOMM20 RALB SRPRA EVL TRADD MYO9B FEM1C TMEM131 ANLN DYNC2I1 DUS2 SLC24A3 ALS2 CDK19 EVA1A CH25H VPS36 LONRF2 STRN3 ADIPOR1 ELAC2 ASPH MTIF2 ATXN7 SLC36A1 ABCC1 ZMYM4 INTS1 GIT2 GRB10 AKAP8L AGO4 FTCD SERINC3 CMYA5 CEP192 STRN AGGF1 PACSIN2 SV2C ANKIB1 METTL8 OSBPL11 GLI2 USP34 SCIN TET1 PTPRS LPAR2 FGD6 PDS5A ABCD3 RNPEP RABGGTB BNIP3L MRGBP TWNK LMNB1 DOCK8 CES1 PLIN1 GCLC SETD2 SSX2IP CDC5L SCD5 ELOVL2 RNF2 ADAMTS3 TOP2A STRADB PIK3R3 FAM91A1 TTC3 CCDC6 AFF3 TNIP1 TXNDC17 EPC2 CMPK2 VPS50 CCNF MADD TNS1 CELF1 CNTD1 PLK3 PEX14 CTBP1 NCAPD3 CASK HMGXB4 ELL2 TEX2 SLC25A25 FNBP1 MTUS2 NUP153 SPIRE2 NSMF TLK1 MICU2 CCDC88A YTHDF1 UBP1 WDR26 NFIB CYBB MYPN ADAMTS1 ATXN7L1 CEP55 ZC3H6 EIF2B5 EIF4A2 SLC5A9 UBE2J1 TMPRSS15 RXRA MTX3 PKN2 RPL18A DEFB1 AKAP1 TANC1 POU2F1 L3MBTL2 ITFG2 TNIP2 NADK TCF12 PRPSAP1 FBXO39 TPP1 CIAO2A ZRANB1 NAA25 GPD2 FERMT2 STAG2 RGS3 PPP2CB PNISR PECAM1 SLC49A4 ALDH1L2 RASA1 RGS9 PPFIBP2 NCF2 TMEM259 SURF4 RALGDS TXNRD3 RFXANK ITGB1BP1 SLC1A4 MED26 IMMT WDR45B WBP2 GEMIN8 EML1 TSPAN4 NLE1 MMP27 RPS12 STXBP3 ESCO1 LUC7L2 RAB8B EHMT1 AP3B2 TMEM209 OSGIN2 UACA SUCLG2 TMEM45B BBS5 C2CD5 ACOT7 CD200R1 SLC11A1 IFNLR1 SLC25A13 ZC3H18 DDX24 WRN LARP4 RFLNA CHRNA2 GAPVD1 ATG4C EFTUD2 PRKACB RIPOR3 CDYL BUB1 BTBD8 STT3A TPR MDH1B CCT6A COASY HOXD4 WFDC2 KCNAB2 PLIN2 CDKAL1 SDAD1 PPP3CA SLCO2B1 ZNF236 RRM1 NDUFS4 ZC3H12A GABRG2 EDNRB MAMLD1 OR10A4 GALNS RRH GPATCH1 PRNP YARS1 AGA TNRC6A OTOG TMEM14C OPN5 GAA PIK3CB INTS2 EEPD1 MYH9 CHD9 R3HDM1 SPNS2 NAA16 UBE3C MYNN ANKRD12 MCF2 BST1 TRAPPC2 TTBK2 CORO2B AGFG1 IRF2 TASOR HBA2 GAK NRDE2 FYN PODXL SPECC1L XPO6 DTNBP1 MAP3K8 NOB1 CHSY1 AKAP10 LPAR4 SLC25A28 UBE4B RETREG3 PER2 CDK17 KIF14 MVB12B JADE2 PARP4 KLF10 BIRC7 PPP1R12B MAL LRWD1 SAFB2 MED16 PAX7 ARHGAP29 CHD7 SP3 MTF1 AEN PSEN1 FAM217B ZDHHC17 GPR78 CAMSAP1 REEP5 LIN9 ANKHD1-EIF4EBP3 DDX31 DIS3L2 CDK6 VCL RNF10 GMPPB SLC35B2 C2CD3 HERPUD1 CD180 SLC35F2 RNF19A EDA CTU2 DDX50 RFFL LARS1 TOX3 BLTP2 AP3M2 RAB3IL1 DDX51 ECD PRR14L NR2C2 ELF2 TMEM39A SUPT6H NINJ1 PM20D2 SMPDL3B OGFOD1 HPS1 GAB3 FRK PYCR2 ATP6V1C2 F13A1 EMP1 NOL12 DENND1B AUTS2 OXCT1 FAS MYBPC1 OTOP3 PTBP2 AEBP2
Column: 1471-2164-11-545-S2.XLS-differentially_expressed_genes-Gene_name_2

Genes (33): MMP23B BTG2 CD83 HPS5 TGM4 CCL4 KCNAB1 PRNP FAS CCL17 ADORA2B LACC1 CH25H IL1B PIK3R5 MFSD12 CXCL8 NREP LIPG GALNT6 UPP1 TM4SF19 NFKBIA MMP1 IL22RA1 CHST2 GCH1 MYOF MARCKSL1 PROK2 CMBL MMP27 TNFAIP3
Column: 1471-2164-11-545-S2.XLS-differentially_expressed_genes-Gene_name_3

Paper: PMC3091694
